Gene lists read by software from the paper's tables and supplementary files (Rummagene). Names were converted to human gene symbols, whatever the organism studied; row order is not kept.

Genes (10): NR0B1, NR5A1, NR0B2, NR1I2, HNF4A, SLC7A1, NR6A1, NR4A2, PPARA, NR1H4
Column: v1.xml-Table_I-NR

Paper: PMC3518931
